Source: Rummagene, which extracts columns of genes from supplementary tables. Genes are given as human symbols even where the study used another organism, and not in the table's order.

Genes (2231): HOXB7, GRM6, MEP1A, SOSTDC1, SEC61A1, EPS8, PDGFC, ITGB1BP1, SETDB2, MYRIP, KAT7, E2F5, KIFC2, PACSIN1, NUDT3, HMGA2, RAB25, CD1B, NTF3, RUNX3, HSD17B1, MAP1A, CFDP1, QTGAL, ANGPT4, RYR3, INHBB, TNFRSF1B, PLCG2, TBCD, THRA, RALB, PRRC2A, RPS6KA1, TMBIM6, PTPRS, ASCL2, SCYL3, FCAR, ATXN2, ULBP1, OSR1, CRHR1, SOX9, HLA-DMA, BCL11A, ADCYAP1R1, SPHK1, ANK2, PRRX1, MYH10, SLC8A3, FCGR2B, ARHGDIB, FCRL3, RACGAP1, PSMC2, DDC, CSF1R, SPSB1, SYN2, UPF1, KY, MYOM2, ZNF263, CCT5, NAPA, FEZ2, CD86, XYLT2, ZG16B, KCNIP1, BEGAIN, MAN1C1, PTPRN, CXCR6, SPG7, ITGA5, ADRA1A, LY86, MEIS2, ANO8, KCNAB2, ERG, VASN, ERBB3, TAF4, POLA2, PRKG1, TBC1D8, MATR3, IPO5, RNF4, BLOC1S1, NFASC, TAF1B, INHA, NOTCH3, NHERF1, GATA6, ALOX5, BIRC5, MITF, LGALS3, EPS8L1, FGF18, GSE1, PRKCH, PAX2, ST3GAL3, PAXIP1, ASPH, ANAPC7, TCEA2, TRA2B, BCL10, ACTA1, PTN, IDO1, RAB3B, RBP2, SPG21, PIP4K2B, CHRNA2, WWTR1, ZFYVE9, IRAK2, BMP5, USP4, EIF2B5, RASIP1, YAP1, MAD2L2, KIT, ALX1, WNK1, POLR2B, CNN1, NDN, PDCD11, ABCB1, NEK7, TIMP2, EFNA1, GNA11, TSC2, CSPG4, ST14, RAB2A, RAB1A, DUSP16, LHCGR, RUNX1T1, ACAT2, IL6R, TRDN, LAMA3, OGDHL, NPAS2, USP49, SCNN1G, CLP1, CDK5R1, IKBKE, POLD2, CKMT2, CUTC, SPOCK3, HBG2, RBM14, TANC1, SCG3, VNN2, ADAMTS1, GHR, GRIN2D, TAPBP, LIFR, CDK6, VTN, AP3B1, ITGA9, GNG11, ZNF473, RAPGEF5, LMO4, TGFBR2, BCL11B, CREB5, CASKIN1, COTL1, TNFSF8, SALL1, FANCI, GRID1, PRKD1, MTSS1, IL1R1, FOLR1, VIM, ELAVL1, EMCN, PLCE1, AKAP13, CPSF3, RUSC1, BICD2, RGS17, PIH1D1, GADD45B, MALL, TNPO2, GFI1B, MEGF8, STX11, SMC4, CHST1, MAF, TCP1, SLC4A4, TAF15, ABCC9, GNE, ADRB3, RGS1, ABCB4, SIX1, LRRC41, KCNJ2, BOC, LIN7B, RALA, MYT1, SOX8, CNOT1, PARD3, CAMK2A, SLC6A1, KCNK1, CD74, SCN4A, UBR2, SMAD7, WWP1, SLC9A1, SNAP25, FMN1, TEK, GFI1, PDE8B, JAK1, TRIM54, C1QB, SF3A1, CYP2E1, SMYD2, CR1, PAFAH1B2, SKAP1, GNA12, ETS1, GNB5, SYNC, MEF2D, PFDN1, FOXL2, DYRK2, MME, GCK, RAI14, SERPINB2, KCNA4, PELP1, PAPPA, EML1, GRIA1, CLTA, MEAF6, SERPINB1, ACP6, ESRRA, A1BG, ARHGEF7, SPMIP5, CHRNB4, ST3GAL1, A1CF, SGCB, RAB6B, RXRG, CNTNAP2, WIZ, NCOA2, SMAD9, VPS18, PMP22, AMDHD2, POU2AF1, PIK3C2B, PTPN21, KCNJ3, FURIN, CYB5R3, NRP2, GYPC, STIM2, SLC2A1, GRM7, SHANK1, PDGFD, MSX1, SYNM, VAV2, ADCY5, IL15RA, FLII, SNAPC5, KRT8, LZTS2, ITPK1, VSX2, SH3BGRL3, RIN3, NFATC3, RTN3, ID1, OSTM1, ANGPT2, UNKL, SH3BP5, SOS2, PPFIA1, SPI1, FZD2, PPP1R16A, GFAP, COL4A2, SLC1A6, ARHGAP26, SSPN, ZNF8, GET4, SIX3, PPP3CA, UBE2I, MEGF10, SPARC, RNF11, PARK7, CX3CL1, MED27, EBF1, IL23R, USP5, ACSL3, SCAMP5, SLC8A2, EVI5L, GSPT1, CBLN1, NDUFV2, STX1A, HLA-DPB1, CLTC, CHN1, LRP2, PRMT2, DST, FAM124B, ABI3BP, DOCK10, PPP1R1B, CLIC5, SHE, DRD2, P4HA3, RHOD, MAP2K6, HOXA9, MGAT4B, CPNE4, SRI, LCLAT1, TRIP6, BMPER, SH3GL1, XRCC2, AGR2, FKBP1A, SAFB2, SOX6, ITPKB, PTGDS, TWIST1, HHIP, STEAP3, PHC2, SCGB3A1, ERCC1, TFF1, EXT1, MED15, CAMKK2, GPRC5C, GRIN1, PHYHIPL, BCL2L1, RAPGEF4, CRIPTO, HOOK2, GALNT13, BRMS1, PDLIM1, ITGAD, ARRB1, COL4A1, CHKA, PLTP, ZNF365, PCNT, GDF5, BAIAP2, USP54, SCNN1B, EIF3J, SERTAD2, ATP2B4, MAPT, DTX1, NR1H2, RAE1, NFIX, ADAM19, PFKFB2, DPYSL2, LIMS1, PDGFRA, KRT19, SHANK3, MMP9, VCAM1, MAPK8IP3, TRIM27, DMGDH, MUSK, CACNA1C, KCTD15, PVR, VIP, ARHGAP24, FGF9, PPFIA4, NOTCH1, VTCN1, AVPR1A, PROCA1, SMYD3, GALC, CDH2, PARN, STK3, SPTB, FLNB, XPO6, PNKD, GNA13, GSTM2, CLPB, SIGLEC14, IFNGR1, FBP1, FOXO3, PDE4D, NFIC, ADAP1, SMAD6, APBA2, NR1H3, IL4R, TRIM8, MYLK, BTF3, UBXN11, ZZEF1, GCM1, SCAP, AP2A2, RIMS2, EPN1, SLC22A11, LAMC2, PNRC1, CD1E, NID2, WT1, ARL6IP5, DSCC1, SVIL, E4F1, AP3B2, AQP1, PYY, ENSA, PRSS23, KCNC1, MUC1, KHDRBS2, APOF, DAP3, FBXO21, DDR1, ENAH, PPP1CC, KLHL8, MAPK11, RHPN1, IL7, TNR, CTBP1, ACAP3, PPP1R15A, PFKFB4, RAI1, DNAJC2, IKZF4, ACTN2, EHMT2, MAFG, AK4, OGDH, STK35, BMPR1A, CDK14, DOT1L, CDK5RAP2, SNCA, CLDN4, CSNK1D, HLA-DMB, HMGA1, LNPEP, MAGI2, RAPGEF2, GPX7, LCP1, NR3C2, VPS37C, ARHGEF10L, PLEKHF2, WNT5A, SAMD4A, ZMIZ1, SCRIB, PTPRB, CD247, UBE3A, GREM1, SNTB2, ACAN, VANGL1, SH3GL3, PDLIM4, ROBO1, CCDC50, MKNK1, PIP4K2A, ATP1B1, BCAR1, COL9A2, RGS7, KMO, TKT, PLAG1, RNF8, CAPN2, NREP, RNF2, BLNK, CD58, CGN, B3GNT5, TRAF1, ADIPOQ, ERBB4, ATG7, CUX2, RUNX2, HOXB6, MAPK10, CD81, PDE4B, VPS4A, TMPO, CD40, PHF12, UTRN, MAP1B, ITGAM, DAXX, GRP, CDK11B, ACTG1, ABLIM1, PSTPIP1, SGK1, PSEN1, PARVA, HOXC8, CYTH2, ZCCHC14, GRIK4, MYOZ2, GEMIN7, PLXNA1, TERT, GRK5, FUT2, CDC25C, FGFRL1, EPHA3, MTA1, S100A10, ZNF581, SYTL2, MAP3K11, BEND5, PTGFRN, STAT4, SCNN1A, ACTN3, YWHAG, ARHGEF12, JAG2, WNK4, GNAS, BCL2, SNX18, CHST9, SERPINA5, RGS10, FSCN1, CUBN, SPARCL1, RALGPS1, BAZ2A, GLDC, ACTN1, ACTG2, NPM1, BRI3, RASSF5, SIAH1, BTLA, GFRA1, EPHA2, ARPC5, TERF2IP, CAPZB, NAV2, HSPE1, RHOQ, LAMB3, CACNA1A, TGFBI, CARD9, E2F2, CLIC4, CTDP1, EPB41L1, HSD17B12, STAP2, DOK4, WNT4, LIMA1, SCHIP1, RIPK2, PLCB2, LHX4, GRB7, MAPKBP1, POU2F1, PRKCG, CIT, RGS4, SGTA, MAP3K8, SYNE1, ITIH2, PURA, RCAN1, KCNA2, ATP6V1B1, IL17RD, ITGB1, EMP3, MYO10, B4GALT4, ABLIM3, MGAT1, NEK3, ARNT, MAG, PDLIM3, PTPN14, RGS14, WIPF1, GIT1, GTF3C1, KCNJ6, KCNB1, NFE2L2, LYPD3, STIM1, SHB, HMGCL, NDEL1, PDXK, RPL4, BPGM, NTRK3, AGPAT3, PTPRJ, VCPIP1, ERBB2, AKT1, PRLR, PPCDC, F3, APIP, DLGAP1, NNMT, PRKCB, KCNJ16, GNAZ, RGS3, KIF5C, OLFM2, CLASP2, TNFSF13B, RGS12, DNAJC6, HSPG2, PIK3CD, LAMB1, GTF2E2, CD33, TIMP4, GJB2, KCNN4, GRHPR, PRKCZ, CAMK2G, SRGN, LYST, BNIPL, AMHR2, SLA, ARL2, ACER1, AGK, CAST, ATP7B, CCR3, RALGPS2, BTG2, STAT6, PDE9A, RAB37, FLNC, GCNT2, EPHB6, CCR7, HIBADH, HOXD13, CCND1, AFAP1, SGMS2, NFU1, MST1R, DBH, LCK, KAT2A, HAND2, CTBP2, HCK, CDK17, CSK, DSP, CD7, S100A16, PTK6, SRCIN1, BNIP3L, HBP1, SLC8A1, TLX2, TTBK1, LTBP3, RFX2, S1PR1, INTS1, HMG20A, PCDH17, HK2, APLP2, RNF123, CNR1, FEZ1, BANP, COXFA4L2, PIP5K1C, LMO3, SLC25A34, MYBPC1, F10, LIPC, KISS1, PLA2G10, NKD1, SMURF1, SCNM1, ABCD3, IDUA, PCYT2, SERPINH1, COL8A2, LMNA, CROCC, PRC1, ABCG1, IGFALS, NR5A2, CXCR2, C1QTNF1, IRS2, EDEM1, PPFIBP2, AGPAT2, ANKS1A, BHMT, PDE1C, IFI16, SCG2, PKD1, CDH13, ZNFX1, DGKD, CSNK1E, AXL, LIMK1, UBE2L3, CTDSP1, GSTO2, LRP5, CDC42, PHLDB2, SLC9A3, REST, BDH1, CBLC, CCND2, TRPC4AP, F13A1, ARHGAP1, GJA3, TAF7, CACHD1, TTC1, RIPK4, SCTR, ITPA, SEPHS2, HOXA5, ARHGEF2, GGA2, EDAR, TNFSF13, BSN, TBXA2R, PARD6B, IRS1, BHLHE40, EPCAM, MTMR10, MASP1, PTPRU, SERPINF1, MLPH, HEY2, TRAPPC3, SYT3, CCL13, ATF3, VAMP8, POU3F1, SMAD2, LUC7L3, VHL, NLK, RUNX1, ABAT, MDFI, PML, EXTL3, GRB2, CENPA, COX17, IL1A, ANKRD11, KRT18, INPP5A, CTNNA1, GIPC2, DACH1, GLI2, TLR6, COMT, TGM2, RPS18, VWF, KRT1, HTATIP2, TRAT1, ZEB2, SYT5, BRF1, MPZL1, COL6A2, PHGDH, KHDRBS1, ARNT2, RBBP4, ALDH3B1, ITPR1, LCP2, CD200R1, CA12, TJP2, ZNF346, RGS6, MATN2, MMP10, PDE6B, ATF5, GAD1, KCNAB1, MARK1, MCF2L2, DYNLL2, LRP1, PTK2, SYN3, NOD1, CBX8, FPR1, DOC2A, RUVBL1, ENTPD4, IL1R2, CREM, SEMA4C, CYTH1, PPP2R3A, TACR1, MBD6, PPARG, IGFBP4, CUX1, LEP, CXCR1, PLAUR, CSRP2, FGF12, TCF21, MEOX2, ILK, PDE11A, CHGA, HOXA13, FCN1, CXCR5, SOD3, NHERF2, XDH, KCNA3, ACVRL1, DUSP1, USP2, UBA7, LEPR, DUSP6, SRSF5, CLU, TMPRSS6, SLC15A2, KCNH2, MCL1, CSF2RB, ITGB6, RAB11FIP3, CYB5R1, AKT2, PPP1R13L, MAML2, TSPAN3, EIF4EBP1, FLT4, DLG4, NAP1L4, SRC, PICALM, ABL1, GLE1, ACOT7, C5AR2, QSOX1, LAMA1, PRMT2IP, HOXA1, NR4A2, HOXA11, CCL11, ASIC1, GSN, HDAC1, MAP4K1, COL8A1, CALCR, CORO2B, FHL3, P4HA2, PELI2, IGF1R, AUH, DPYS, DNAJB6, AGTR1, EXT2, CSTPP1, DLGAP3, LPCAT1, INPP5B, PPFIA2, PSMF1, SNTG2, FGF10, RYR1, SSTR1, GSTA4, MEIS3, BCL6B, PIK3AP1, FGFR2, TEAD1, GBE1, TRAF3IP3, IMPDH2, ENPP3, INSM1, KCNK15, SLC12A9, FLI1, EN1, RBKS, MYB, RASSF1, MRPS18B, RORB, CHMP1A, CD300E, POMC, VPS37B, C1QBP, GPANK1, BCAT1, OAZ2, NLGN2, PIK3R5, ALDH2, WWC1, HLA-DQA2, CCDC88B, PAWR, ANKRD6, SUMO3, TGFBR3, SLC6A4, CNTN2, WDR77, DLX5, ZNF197, DHCR24, MAP4K4, DDX24, AGR3, GDI2, FNTA, LDHB, ZMIZ2, TPM2, NR2F2, PLAT, SGMS1, PIK3CB, MYBBP1A, PPARGC1A, ALPL, TINAGL1, KMT2D, PPP2R5A, MAGI3, IL5RA, CTDSP2, SYT9, ROBO2, ARHGAP15, HOXA10, RTN4, FYN, CTSS, SPOCK2, STARD13, SH2B3, C7, ADPGK, PLA2G5, ITGB2, LRAT, CFL1, VSNL1, HOXC4, PDE10A, ATF7, PDZD2, CRY2, ALX4, HDC, HOXB8, CNTNAP3, PTPRC, POLR1C, TNFRSF18, ATXN1, ANK1, GDA, ADAM23, SIRPB1, WSB2, MADD, SLPI, CDX1, GULP1, FAM178B, IMPDH1, RAPGEF1, FOSL2, SRPK2, CRMP1, IL23A, NR1I2, PAX9, PITX2, RBPMS, LTK, LILRB4, LUM, SOX18, VEPH1, FGF1, RET, TBXAS1, PPT2, ETV6, PLXNC1, IGF2, CCL8, PFKP, SF3A3, BTN1A1, STXBP1, UNC5A, IGFBP6, EIF4E, CPXM2, DIAPH1, CIITA, SUFU, SPRY2, BDH2, ESR1, SORBS1, GNB1, MNAT1, PCSK5, EPHA1, CDS1, CD38, RHOU, BATF, ASB2, PDHX, APOA1, PTH2R, CACNA1D, SERP1, TLR1, TRIM59, CD1D, ITGAE, NGF, DAG1, JDP2, EHMT1, CHFR, IL6, CD82, ACSL1, FASN, EGR1, KIF1A, FDFT1, BDNF, CBX5, TBC1D4, ECE1, RASGRP3, WNT2, SKI, RAB8B, PPP2CB, NDRG1, NMNAT2, PACSIN2, EZR, TRAK1, CYTH3, ALDOC, SALL2, TRAF3IP2, PTPN6, PTPRE, DICER1, A2M, ALDH1A3, GNG2, MEIS1, SMARCA2, PLCG1, PCSK1, SNRPF, FHL2, ITGB7, CFTR, SDC2, GLRX, PRDM1, ADRB1, TRAF3, PAK2, PTPRO, EPHB1, ZNF598, MARCO, C1orf35, AGPAT4, RUSC2, LIMS2, SYT7, DPP6, ARHGAP17, VLDLR, MAN1A1, SIRPA, GALNT6, SYT6, ZNF232, RPS6KA2, NEFH, KIF5A, CCNA1, ALDOA, EFEMP2, HOXB4, TCF12, BICD1, CD4, GALR2, MYO9B, CCL2, SMPD3, CD2, ZFP64, SNX9, PTPRD, POMT2, DLX4, TH, CSTA, NFATC2, LPP, EDNRB, LAIR1, MALT1, KCNK3, ITGAV, IRAK3, SGCD, ABO, INHBA, AK5, HEXB, ZNF609, PEA15, CYP11A1, CFLAR, GAP43, RAC1, TGFBR1, SLC1A3, BANK1, PPFIA3, BNIP3, PDE1B, HAAO, NFATC1, CHPF2, EIF4H, HTR3A, PTPRN2, MAP2, CEBPA, USP6, C9orf78, BSCL2, ITK, BMF, BOP1, KMT2A, NFKBIZ, SPTBN1, FGF2, ACOX1, ABI3, KLC1, AXIN2, CD59, HERC1, ATF7IP, IL16, POU3F3, RPSA, ADRA1B, PGS1, GP5, GSTM5, MAGI1, EHBP1, HOXA2, MMP12, PDCD6, NLRP1, ITGA8, SNTB1, FRMD4B, TRPC1, LMO1, LURAP1, GRIK2, DAB2, CBLN4, LSAMP, PRKAR1A, PBXIP1, CDKN2A, EGF, CA9, INSR, TNXB, ZC3H12A, CTF1, HERC3, GALNT8, UVRAG, AKT3, SYNPO, C4BPA, RAP1GDS1, MEOX1, NR3C1, SAMM50, ID4, CSRP1, FST, MARK2, PTPRF, CHRNB1, MAPK3, IFITM1, KCNK9, ACTA2, MYO7A, ALB, MRPL44, CCNG2, CHAF1B, CA6, GNG7, SDCBP2, LYN, PDE6A, RAB17, B4GALNT1, LCAT, LAMC1, HGD, GRIP2, RELN, NFAM1, IL2RB, CDT1, CTSG, ITM2C, FCER1A, TPM1, TF, CTNND1, PRPH2, POLR1H, NT5E, CXCL2, SLC35F6, IGF2R, SYK, PTX3, CDH5, ADH1B, NEBL, GRHL2, ANGPTL1, MMP2, PKP1, ERC2, RAP1GAP, BAALC, WWP2, NRXN1, RGL2, CSF1, SCARB1, KRT17, UBE2D2, BUB3, AOC2, PTGIS, SEMA3A, TBCB, STC2, PARP1, CADM1, RNF141, SREBF1, COL1A1, UBAC2, CAMK2B, FCGRT, ARHGAP10, NRIP2, COL1A2, KCNQ2, IFFO1, SPRY1, PLAU, RCN3, NID1, TRIP10, SYNJ2, TAL1, CPAMD8, OBSCN, SENP2, GUCA1A, CRNKL1, GUCY2D, PTGS2, IGFBP7, MPRIP, RB1, GAK, PTPRZ1, CTDSPL, CPEB1, IL12B, TPRN, CCL22, RPH3AL, TCF7L2, ROS1, ASIC2, CADPS, EIF4G1, ZNF423, ALDH3A1, SPMAP2, ESYT2, TXNRD1, DCTN1, TFAP2A, TP73, ANXA2, AK1, PDE4C, DBF4, OXT, EVPL, CDC42BPA, SPATC1, CSGALNACT1, OLA1, GREM2, AP1M1, KCNJ1, FAS, CD79B, CELSR3, ABCC8, PITX1, PTPRM, DCC, MDC1, LAX1, C19orf25, HAL, ZMYND11, BRSK1, HSPB6, GNAI1, BARD1, CCDC136, ANKRD44, NRXN3, FES, EFNA5, RPTOR, MTHFD1L, ITGB3, ICAM2, COL14A1, PTBP1, IL18RAP, ACVR1, MYH9, ITGA2B, POLR1A, KIF3B, COL3A1, ITGA7, GDF6, MYL9, CARD14, AHNAK, TRAF5, GRPEL2, RHOB, TAF10, HDAC7, RSRC1, ZNF521, NDC1, RAB31, RGS13, TRIM2, BRSK2, MATK, CASP9, BRME1, PDZRN3, RXRA, VEGFC, GALNS, ATN1, SIAH2, MGST1, PYCR1, CIDEA, PAPPA2, ODC1, BFSP2, CBX4, NEURL4, MYO1E, MAPK4, CD6, FGR, GRN, SDC3, PECAM1, SNAP29, RGS5, ATF7IP2, PLSCR4, CD36, ADCYAP1, VDR, TSHR, PLA2G4A, SPON1, DUT, VCL, SHC3, CDH23, LTA, SLC6A3, FAP, NAV1, F2RL3, YBX1, SEMA7A, APBB1IP, PDE1A, TPM3, RARA, CLDN11, RAB3IP, MMP14, FBXO2, ANGPT1, RIF1, RAB7A, SELE, S100A12, ELANE, CD200, MBP, MSC, ST3GAL6, FBN1, BARX2, PLAGL1, TPD52, MEF2C, YWHAH, BCL2L14, TLE3, GALNT2, PUF60, RGS20, SCN5A, CD8A, PEX11A, COL18A1, SPTBN2, RASSF9, PTGER2, PTPN1, KLF13, RHOJ, HNMT, CD55, ANG, WDR1, CD9, ABCA1, NEFM, BMPR1B, RFX1, MINK1, ALDH1A2, MAP7D1, VAV3, KALRN, SERPING1, EIF3G, HCN4, CARD16, NSD1, P2RY12, ERAP1, LST1, IRF7, MAL2, DPYD, INA, COL13A1, NF1, VCAN, SORBS3, UBE2E1, SLC6A2, DLGAP2, SPIB, RRAD, CASP10, CABP1, CHMP6, PDGFA, THBS2, PRKCQ, RABGGTB, DPP4, SOX5, USHBP1, PPP1R2, AKAP9, EVC2, ZAP70, TAB1, AOX1, NUP62, HCRTR1, XYLT1, PRDM2, GATA2, CUL9, CCR5, ZBTB16, CAV2, SYMPK, SLIT2, FLT1, ULK2, YWHAZ, TCL1A, GAS1, PBX2, AHR, CLIC1, DPYSL5, LILRB2, PAM, LAMA5, GATA3, KAT2B, GCH1, BCL9, HADH, GLUL, SLC22A4, TNFAIP3, MICAL1, HYAL2, FXYD6, NECAB3, PAX6, B2M, KTN1, TIMP3, FXYD1, ZFPM2, CERS2, SPRED2, TFPI, CASP8, HECW1, UBTF, ETV1, HHEX, FBXW11, HOPX, ARL3, TGFB1I1, DGKZ, CDK2AP1, TNFRSF19, PAX5, SRGAP1, BDKRB1, ELMO1, NEDD9, POU2F2, NOTCH4, PUM1, S100P, F7, MBOAT2, USP28, MTA3, LDB2, HMGB2, FGFBP1, ZKSCAN7, ACACA, MAST3, TFDP1, LEF1, TERF2, ALOX12, GTF2IRD1, NCOA4, DYSF, MSH2, STAT5A, TRPC3, SEMA3C, CHLSN, HMOX2, HLA-DPA1, RAB8A, ESRRG, NCDN, LSM2, ITSN1, TNNI3, SFRP2, LNX1, LRPAP1, IL15, CDC42EP3, NIN, SLC27A6, PDIA5, RNF216, SNX1, HDAC4, PRKG2, IL1B, IGSF21, DPAGT1, TOMM34, RORA, TAP2, RING1, MPZ, CPT2, PACSIN3, AMH, FGFR1, APC, MACF1, EDN2, CALD1, SPDEF, CRTC2, GSTZ1, MPG, HLA-DRA, CLINT1, TOLLIP, VEGFA, RPL3, ACTC1, NCOA1, CLDN8, SHROOM3, JAK3, SH2B2, IP6K2, SYTL3, SLC25A3, TRIO, HLA-F, BMP3, RCAN2, CISH, IGF1, SKAP2, PTH1R, ZNF518A, UNC13D, TLK1, TFAP2C, DLG5, CCNK, DNMBP, CLDN5, GAB2, GRID2, PTP4A3, BAK1, JAM3, ARF1, RAD54B, ELAVL2, CREBBP, PYGL, IRF9, CDHR2, NRG1, KCNQ3, STAMBP, SLC18A2, ITGA1, EDN3, MRAS, PFKFB3, HSF1, AKAP12, ANTXR2, CD48, GRIN2C, SNCG, MVK, AMPH, POLR2F, CMKLR1, RALGDS, CHIC2, PBX1, ITGB4, NOD2, ASB13, P2RX6, VAMP2, FOXD3, NRP1, JPH2, FBXO34, STAMBPL1, CPNE2, LTBP4, DCP1A, ADAM17, RBPJ, GRIA4, NR2F1, FRMD5, SIGLEC7, TP63, GSTP1, CRYAB, CABLES1, TK2, E2F6, SPOCK1, SEMA6A, EFS, DUSP7, NCOR2, HTR4, STAG1, COMP, MYC, CALCOCO2, PHLDA1, CCDC106, PRKCE, EEF1A2, FAM107A, HLA-DOB, GLP1R, TNFSF11, ITM2B, NMD3, STX3, PROX1, LILRB1, ADD3, CDCP1, SNCAIP, CNP, CLSTN1, CTSK, ALYREF, CAPN1, CXCL1, MAPK13, MAP6, CARD11, CHRM1, SPTA1, HES6, RERE, TRPS1, SERF2, MAP3K14, SLC4A8, ZHX2, HMGB1, HSD17B8, ITPKA, NTRK1, AHCYL1, NCK2, CIC, NUP210, DISC1, PXN, EIF2AK1, PRKCA, RGS2, DBNL, HTR6, ACTR3, APOB, CSNK2B, RCC1, NMUR2, PPP2R5C, TNFRSF12A, ELP3, MARK4, KLF6, RPH3A, PIGX, ACSL6, GTF2I, ASXL2, CTNND2, PDK2, ZMYND8, PAN3, PTHLH, SKIC2, CAMP, GHRL, GPLD1, RCVRN, DLK1, BUB1B, SORBS2, ZNF709, SCT, LMO2, NGFR, H6PD, TRIM29, S100A8, LLGL1, PDE3A, BMP2, CALCRL, DGKH, PIK3R1, LRG1, NELFE, RHOH, EIF2AK2, RARB, TNNT3, PCDH8, TLE4, NLRP3, BAG2, STX1B, ELK3, EPHB2, MCM7, PPP1R9B, CABP4, CHRNB2, PAK1, RNF111, IRF4, TLX1, EIF3K, PPP1R14A, TP53INP1, FSD1, RAB6A, DSG1, ITGA4, HLA-DOA, CFH, CD63, TFAP2B, NCS1, ELAVL4, CDKN1C, GDNF, TANK, TAB2, FLT3, PRG2, MECOM, GPSM1, DOCK3, COL26A1, TUB, IL4I1, ELF1, EGFR, SHF, PDGFRB, PLEKHB1, HTR2A, TPST1, CTSD, RXRB, NR1D2, IL1RAP, PCSK7, WNT3A, NRIP1, GRAP2, IRF8, ADAM12, LATS2, ACOX3, PRKAR2B, CCL28, CACNA1B, MAP4, FNBP1, S100A4, NFKBIB, TJP1, KCNJ8, GRIN2B, MAML3, DAB2IP, MLXIPL, CDSN, CCL20, SMAD3, TPD52L1, ZFHX3, IL1RN, PAX3, TOP2B, C1orf174, SIGLEC12, NOL4, GABRB1, TNFRSF8, SIGIRR, PRMT8, UBE2N, STK39, RASGRP2, C1S, DES, ETV4, GRIK1, MAD1L1, RDX, ACVR2A, GBA3, PEMT, PROC, ATP2B2, BMP1, TSLP, SOX11, TNFAIP6, KIAA1549, FOSB, KSR2, DPF1, RNF130, RAB40C, LRP1B, GABRD, LAMA4, FBN2, DPPA4, SLAMF7, HSPD1, TRPC6, CLIP1, GNAO1, MMP16, GRM1, TNNC2, PRDX1, CELF1, LGALS2, ASH1L, C1R, ARFIP2, APBB1, NFIB, HK1, DOCK2, MS4A2, UBASH3B, NPHS1, BMP6, PDLIM7, DNMT3A, CUL7, CYB561D2, SPN, HDAC9, DAPK1, LTBP1, KSR1, RECQL5, COL11A1, PLCD1, CUL1, HPD, MXI1, RAB18, SSTR3, TAC1, F2RL1, CYP19A1, GBGT1, ARID2, XIRP1, TNFRSF1A, BRCA2, PRTFDC1, CDK5RAP1, SMARCB1, PIK3CA, MYL6, LIPA, BCAS1, CDH11, RASA3, COL5A2, P4HB, SPTBN4, ST8SIA2, EFNA3, P2RX7, TSC22D4, GRHL3, EFEMP1, PER1, PLIN1, CANX, ESR2, CAMK4, DOK5, NUMA1, HTT, THRB, JAM2, FRS2, RASGRF1, MAX, TIMM44, COL5A1, SHC1, PDE2A, PARD3B, ST8SIA4, GLI3, IKZF1, CCHCR1
Column: Table5.XLSX-BRCA-Gene_Symbol
Caption: Click here for additional data file

Genes (69): HNRNPH1, MYC, RRM2, PCBP1, MCM7, CD8A, NCAM1, CD247, C1QC, RUNX1T1, ACR, HAND1, TRRAP, COL14A1, KY, CDK1, APOA1, GRM7, ELAVL4, MED13L, MAP2, COL4A1, PIAS1, NEFH, KCNMB1, GAP43, CPEB1, GFRA1, LIMS2, FRMD6, BAX, C1QB, SPARC, COL4A2, DCN, HSPB8, CD3D, PURA, NEFM, KCNMA1, FN1, SYNM, HSPB7, SRSF1, CD22, APOB, TTF2, ZP2, SP1, RASSF8, RNF11, RUNX1, CDC6, TCF4, CD3G, NEFL, NCOA2, PRKCE, TUBA8, PTPRZ1, COL1A2, MAP2K2, CR2, GIT1, FLNC, ALK, HAND2, SMAD2, DES
Column: Table5.XLSX-COAD-Gene_Symbol
Caption: Click here for additional data file

Genes (113): KCNA5, SLAMF6, MFAP2, CD4, SGCD, COL6A3, ITGA7, DTNA, CDC25C, JPH2, TK1, SPARC, SLC17A7, PFKM, NRAP, AURKA, COL1A1, FXYD1, SCN4A, NCAM1, NEB, RYR1, HLA-DPB1, CEP55, HLA-DMB, VGLL2, RAD54B, LAMC1, TTN, HLA-DRA, LAMB1, MYBPC1, CSRP3, ACTN2, PHKG1, TRIM63, BRCA1, SLC2A4, C1QB, MYOM2, CHRNA1, LUM, HLA-DMA, KCNJ12, SH2B2, TRDN, EVPL, PPP1R3A, PIK3CG, ITK, ANKRD23, PLN, MYL1, MMP2, MYF6, ZAP70, PRKCB, HLA-DRB1, ACTA1, HRC, HLA-DOA, CD53, CHRNB1, COL1A2, TRIM55, COL4A2, DYDC2, LCP2, LCK, FCGR3A, TGFBI, BRCA2, HLA-DPA1, CD28, SLC8A3, MAPT, KY, ABCC8, LST1, LDB3, SLN, ITGA5, TRIM54, NID2, GINS4, MAPK12, OBSCN, FN1, RAPSN, CHRNG, CLIC5, SPTB, MYOM1, PTPRC, DES, C1QC, PIK3R5, CENPA, RRM2, NME5, ANK1, CDT1, C1QA, SORBS1, MEF2C, RACGAP1, TNNT3, FLNC, HSPB2, COL4A1, SMC4, SPC25, CASQ2
Column: Table5.XLSX-HNSC-Gene_Symbol
Caption: Click here for additional data file

Genes (1656): PUM2, PHYHIP, LITAF, CACNA1A, GABBR1, EML1, RARB, TRAF5, SLC35F6, ITK, LBP, TLR10, CYP3A7, FUT9, EIF2D, MAPK8IP3, NLRC4, WWC1, ATXN1, FAP, CD226, ARHGEF7, ANAPC5, FLNC, FGF2, ARNT2, NDUFS1, VNN2, RAD51B, SH3BP5, CUL1, CYP3A43, NRP1, ITGA4, ESR1, PARD3B, PRKG1, JAK3, SCAMP2, LY6E, NSF, KIF11, EIF6, GABRB1, TG, EXOSC2, GOSR2, TNFSF14, PCMT1, SIX4, ACTN1, HSD17B12, TRPV2, STX11, RHOD, LYN, DLG4, SCNN1A, FEZ2, FBXO5, SH2D2A, YWHAH, AGO2, VPS52, ACHE, GFAP, PITPNM1, CDC42, PRKAG2, KLK1, CELF1, IL4R, ITGA2B, MATR3, SLC22A4, PRKCQ, APH1B, EPN3, ZBTB32, CLDN3, CPNE1, STC2, DOCK2, SEMA4D, NDC1, AMFR, PLCB3, HLA-DPA1, DVL1, UBC, RYBP, PDE11A, HLA-DRA, ERC1, SCTR, PRKCH, DDO, APLP2, PSMB9, PDE6G, RALYL, APOB, AXL, MAP3K11, FGF10, RET, GDF9, MINPP1, NOS1AP, LNX1, ANP32A, NMNAT2, ITGB7, CD59, SPN, UNKL, DLL4, ASCL2, PHC2, NFYB, MLC1, TRIM29, GNA13, ERP27, ITSN1, TRRAP, LIPA, HTR2A, RFX4, IL16, TF, MAP4, DDC, YBX3, SQSTM1, CYP4F3, COL9A3, LRP8, KLF6, HOXD10, NR5A2, FBL, SLAMF7, TSHR, RHOC, ROBO1, GUCY2D, GFI1B, RASGEF1C, TACC3, LPCAT1, THAP10, BPGM, FNBP1, PKP3, COL8A1, ARFIP1, PLA2G12B, UBQLN4, AP1M2, LTBP1, TCF21, NR3C1, NOS1, APOH, VEGFA, CDC25B, PROX1, ATP1B1, PLA2G7, AIF1, SPARC, ACP5, TGFB2, NR1H3, PDLIM1, MAGI3, MAPK10, PAX5, TXNDC9, PIK3AP1, BID, CUX1, CDIPT, GRAP2, TWIST1, SDC3, LAMB3, SLN, NFYC, KIF13B, RGS12, PNMT, TRIP13, SMC4, BIRC5, RAB6B, TP73, IRF7, LYL1, ITGB5, TPD52, PDE1A, TBC1D1, MALL, NR3C2, C1S, GP1BA, LMO3, BTG2, CAND2, RNF11, AK4, EVL, STAP1, EFEMP2, IFFO1, CENPA, PANK2, TNIP2, CTSB, THBS2, DEAF1, NDRG1, LOXL4, FPR1, RGS19, EHHADH, PNKD, PDE9A, FBLIM1, ACSL3, VSNL1, PPP2R5A, BLOC1S1, BAAT, NUMBL, RCC1, SYT1, C1QC, PRKCA, FBN2, DLGAP3, TFR2, DSP, CCND3, RASSF1, IKZF1, CAB39, INPPL1, HADHB, LHX1, IL2RA, PKN3, PCSK5, KSR2, DHX30, BMP1, CANX, ZYX, AANAT, LGALS1, SLC9A2, DSC3, GIT1, TNFRSF1A, NUPR1, SNRPA, DDB2, C1RL, NXN, RBP1, IL11RA, LAT, HLA-DOA, SNRPF, SIRPB1, ATP6V1G2, IRF4, MUC16, RHOH, MAPK12, TRIM62, FUT6, POLR2I, PTAFR, F2, BCR, SIGLEC7, CAMLG, IL7, AQP1, EGFR, EPM2A, PPP4C, HOXB9, EHBP1, WIPF1, UBE3A, STAT1, PTPRK, AKAP8, FGR, RASSF5, SPTB, PTK2B, GRM1, CSAD, SP1, ANTXR2, LEPR, DCTD, ATP2B4, CD79A, PRKD1, ATP1A3, ATF7, NAT1, HSD11B2, CDK4, RIT1, DHCR24, ASAH1, PANK1, COL4A2, CDK5R1, SYNJ2BP, COL17A1, CDC42EP3, SPAG16, NUP93, XRCC3, DPM2, IL12RB1, HTR2B, MAP4K1, RGS6, MATK, KLHL3, OPRL1, PIK3C2B, SREK1, FUT2, TLR1, TRIO, NOTCH3, DPCD, GLMN, PDZK1IP1, RYR1, SENP2, SUPT16H, GSTM5, COL1A2, RAB27A, EDN1, PTPRN2, MAP3K12, CCT5, LMO1, NR2C2, IFNGR1, HAP1, HDAC5, ST3GAL4, GNAO1, MGAT5, COMT, LDLR, VEPH1, DDX24, VIM, TGFB1, CD8A, KCNQ2, POMC, PFKFB3, DGKH, ARF6, NUP98, TRPV6, ODC1, NOL12, NFAM1, CBX2, TFAP2B, PRKCB, PFKP, ATP6V0A4, PAG1, PON1, RASIP1, SMAD1, EML3, AMDHD1, CD46, HNRNPC, CCR4, HIP1R, ALDH1B1, WNK4, ISG15, GRM5, BTC, DOK2, BLMH, RAB7A, GATA2, NADK, MAPK8IP1, TRIB3, NCOR2, MRPS9, NFATC2, ITPKB, ARHGEF39, CABLES2, HGFAC, MAPK8IP2, DPPA4, OLFM2, RPL7, ST3GAL5, HID1, NEK6, RARG, HYAL1, OBSCN, CREBBP, CLK2, HLA-A, LAPTM5, UBTF, GNAI1, CENPF, RACGAP1, TNNI2, BDH2, NR0B2, NME2, APPL1, PDE1B, LY86, NRBP1, HK3, APLNR, ACSM5, ANKS4B, TLR5, TKT, BMPR1B, OSBPL3, PRKCZ, TMCC2, PELI2, CD9, BNIP3L, KRT7, FA2H, POU2AF1, CEBPA, PANK4, NCOA2, ATN1, HOXC9, GIPC1, MAL2, SMARCA2, YAP1, STX7, ERRFI1, SHBG, RBBP8, LTB, TFPI, PRELP, SHC1, CARD11, DMTN, MAGI2, EIF4G3, FBXW11, AATF, DYNLL1, TDP2, MAPT, SPTA1, FZD2, NFIX, MMP14, CD300LF, SETMAR, ITGB3BP, CD93, GP5, TP53BP1, PDE5A, CNTN1, CFB, EP400, ARHGAP17, ADCYAP1, SLAMF6, TAP1, SERPINA5, ZP3, SIRPA, SNAPC5, PDE7A, CD82, KIAA0408, TAF4, CAMK2A, TRAF3, POU2F2, ENTPD2, C1orf216, GSTM3, ALDH3B1, HLA-G, ICAM2, RUNX1, GRM7, TRIP6, RALBP1, STX8, ASAP1, LPXN, CASP7, SOSTDC1, PTPN11, PIK3CD, BIRC7, NOP56, UCP3, FLT3, CAPN1, TSNAX, BRD7, INPP1, TOM1L2, CTBP1, CD1D, PLK1, PEMT, ANGPTL1, DAB2, PLXNB1, PTPN14, CXCR1, PFKFB2, PTPN13, PAK6, SCNM1, RXRB, NGFR, MAPK8, ADAM15, PLA1A, VANGL2, SPTLC3, CORO2B, C1QB, PPARGC1A, MAP3K14, RECQL5, HOXA11, ATF5, GNA12, ETS1, NHERF1, FOXO1, FBP1, FSTL3, NME1-NME2, CXCR2, MTOR, MECOM, PTPN2, TNFSF13B, CD247, OGDH, SLA, NLK, CCR2, PPP1CA, CHD3, LAMC2, HLA-DQB1, LEF1, TLR6, CRIPTO, ST3GAL6, NRIP2, PTPRR, IGFBP7, LILRB4, SKI, HAPLN1, ALS2CL, TFCP2L1, FXYD1, AZU1, RAPGEF5, DTX1, CHRNB1, CDCA3, KDM4B, C1QA, TAL1, IFI35, ANXA2, ITGA1, AXIN1, ZNF276, XRN1, GRIN2B, PTPN6, ERG, KNG1, LCP2, EXOSC7, ISYNA1, ACOT7, NFKBIE, SERPINA1, FGFR3, OXSR1, ITGB2, CYTIP, SH3RF1, MYH10, NFKB1, FURIN, NKIRAS1, SCIN, SORL1, IRF8, EXOC4, BCL2, NLRP1, SELENBP1, E2F4, TNFRSF1B, PRRC2A, RALGDS, COL4A1, RRM2B, TEAD4, CEACAM3, DUSP1, LRP2, CASR, ACADS, WHR1, KPNA1, B4GALNT1, GDNF, APOD, ASGR1, SF3A2, TNIP1, PLCD1, PAX2, MYO10, SELE, CSK, HCLS1, MMP9, MSH6, ZNF709, TYK2, GGT1, RHOG, SALL1, SMAD2, BMPR1A, DNM1, FYTTD1, CRMP1, GRID1, MASP1, CD22, SSTR2, TCF3, PFDN5, CAPN2, HCN4, CSF2RB, FERMT2, TRAF6, MAML3, EZH2, VEGFC, SDCBP, PTP4A3, PTTG1, HLA-DPB1, IL1RAP, SLAMF1, RPP25, PIK3R2, CLK3, STAT5A, ATF6, FLI1, ABLIM1, TIAM1, TPD52L1, ACVR2A, GDF7, MMS19, AMT, CARD16, ADAM12, COL7A1, CDON, WWOX, ERBB2, SIX2, C3AR1, CREB3L3, ITGAD, PPP2R5C, PCCA, ALDH3B2, CALB1, TUBA1C, AUH, ACTR3, CACNB4, CCHCR1, TNPO2, MAST2, KAZN, CYBA, RFX2, WNK1, TYMS, ADRA1D, MEF2C, MTA1, FTCD, PCBP2, HGS, GCK, PTPN21, PMEPA1, E2F6, DAXX, MITF, CXCR5, HLA-C, PITX2, SLC17A1, BACE2, KIAA1217, SLC12A1, GZMB, FCHSD2, TRAT1, DOT1L, MDC1, CXCR4, SORBS1, NR1H4, NR1H2, RXRA, THRB, ABL1, PGAM1, ATP6V0E1, CSGALNACT2, ADA, BDKRB2, DLX3, AGT, CLNS1A, BIN1, CASP1, CHSY1, TNFRSF9, MEFV, EDNRB, PLA2G4A, RAP1GAP, GCNT2, COL1A1, NEK9, HLA-DMA, WWP2, TTC1, ALOX12, RAB11FIP1, HDC, SMARCD3, PIP4K2A, NFIA, NME3, PRPH, ARRB2, SCAMP5, SLC22A5, PATZ1, P2RY2, ACACA, FCRL3, RNF123, NREP, PLAU, KAT2B, REXO1, TRPV1, PIP5K1B, RGS16, ALOX15B, CYP3A5, TCEA1, GNAI2, FUT1, HOXB8, LENG8, SPHK1, MPG, DLGAP2, ALDH3A1, GNMT, KLC3, GRIK5, PAPSS2, ACAN, TSLP, CHD4, MED1, FOXH1, HIP1, RALGPS2, HCN2, RARA, CDH23, BATF, CYP1B1, NUAK2, RAB17, DNM3, QTRT1, DNMBP, HDAC7, CRYAB, RABL6, MEF2B, CD44, ARHGEF2, FXR2, BMP2, SYNJ2, ITGA3, RALGAPA2, RBM12, PLOD2, VPS13D, TRPC6, ACVRL1, FGG, DAAM1, TNFRSF10A, USP2, ACSM3, IRF2, LCLAT1, ENPEP, KLHL26, MAP3K3, ACAP3, MAPK11, CHMP2B, B4GALT4, SREBF1, LTB4R, PDE10A, CDK3, HLA-DOB, ICAM1, JAG2, AKR1B1, DGKD, B2M, KCNJ9, ANKRD2, CEP70, PTGER3, APOA1, RGS9, UBE2D2, UBE3C, DTNBP1, HOXA7, CSNK1E, FGFR2, CLEC3B, CASP9, CEBPE, CAPZA1, CPAMD8, RIMS2, CYP2E1, GAD1, CDH2, BACH2, CAMK2D, BICD1, MAP3K5, NT5C2, STK4, ACTG1, RPTOR, SPI1, DEF6, NMNAT3, TAP2, PLAC8, ABTB2, GLI3, RABGGTB, LAIR1, CD14, AKAP1, PRKAR2B, ERN1, PAPPA, GAS2, CCR3, MRPS6, CYP4F2, MUC1, ZNF598, ARID1B, SNAP23, COL3A1, HTR4, PFN2, NFKBIB, EEF1G, LRP1, STK24, TEAD2, GLS, EPHA3, ELF5, UBA2, CORO1A, USH1C, PTPRJ, PKLR, PLA2G4B, TUB, TBC1D5, GRK5, PLXDC1, CDK18, PAWR, ST14, TRIP10, MDK, SAV1, UBE2G1, SOX18, SYN3, HEBP2, MGST2, CCL20, SH3BP1, CLDN11, ENSA, FDX1, CBLB, SERPINE2, CAV1, PIGC, PPFIA4, HLA-F, IFNGR2, MNT, HIBCH, NINL, VPS37B, SFRP1, GPSM1, FGF9, KCNJ10, VCL, GNS, EXPH5, TTR, HOXA13, THAP4, PIGQ, TJP3, SLU7, FOSB, MRAS, SLC6A9, S100A4, NTRK2, ICAM5, PPP1R9A, TBL3, TNFSF10, KTN1, HPD, GCH1, SH2B2, ALB, MLLT1, DLG1, CBLN1, HTRA1, NUDT3, CCDC50, ASAP2, ENPP1, CFLAR, APP, BRCA1, DAZAP2, CD36, ABI3, IGFBP3, GSN, EGLN1, ARHGAP10, MPP2, VCAM1, SRGAP2, B3GNT5, GDI2, CCR1, PPP1R9B, RAB35, ARL4D, PLOD3, RAB3B, FAS, CCL22, SNRPN, RPH3AL, CSF1R, NKIRAS2, RGS14, FLT4, DCP1B, TGOLN2, MAPK4, CACNB1, LCK, RBPJ, CALD1, BMF, ELANE, CYP2B6, IL23A, DDR1, HOXB6, PTGS1, TP63, RAB6A, PDE4D, RAPGEF1, DPYSL2, NEU1, TBPL1, ITM2C, COL9A2, ENGASE, PLA2G6, NCOA1, GAL, GUK1, CNOT2, REST, PDGFD, VPS53, PYCARD, ANKS1B, COL5A1, ANXA11, TAPBP, ENTPD1, PLN, NCAPG, SNAP25, ALX1, SLC9A1, GEMIN7, NRG1, P4HA3, SMPD3, BIRC3, CD48, GAB1, NAA15, GMPR, PAK1, MAP7D1, GNG7, MCCC1, CLU, SNCAIP, MGAT4C, KCNJ12, C3, GIT2, NOD2, NEDD4L, IRS1, PPM1J, CD86, DMPK, RAP1GDS1, BTBD2, HOXD9, DNER, EHMT2, BLNK, ELF1, CAMK2G, HBG2, RFC5, PDZK1, EHD2, ACO1, ADAM28, EPHA7, HNF4A, KRT5, INPP5D, MYO7A, PKMYT1, MEIS1, CD300E, TNC, DOCK3, CAV2, ROR2, AGPAT4, KALRN, NUP88, IL18, BTRC, LIG1, UBE2V1, IL23R, NCAPD2, DRD1, TSC22D1, CLSTN1, MYCBPAP, DPYS, BUB1, VWF, PRKD2, ALOX5, GAPDH, MAGI1, SAP30BP, CASP2, NID2, CKMT2, KIAA0513, HOMER1, SYT17, CHMP4A, ALPI, GNG4, ARHGAP5, TPT1, GATA3, MC1R, ACTN4, HYAL4, GSR, TRIM38, KCNQ5, RAP2A, ZHX3, HSPG2, ELK3, TAX1BP1, HDAC1, ST3GAL2, TRAF1, MBP, PBX1, SOX6, BCAN, HSPA8, BLK, CD6, METAP2, FYN, ADH1C, SLC4A8, ADCY6, TBXA2R, PTPRM, MAML1, MAN1C1, HLA-DQA2, SOX30, RPL4, SPA17, HOXA1, CALM3, KCNIP2, C1orf116, RCOR1, TOP2B, ABCD3, RXFP4, CYP2C18, DDB1, EGLN3, LUC7L3, ETS2, PDE8A, VCAN, LINGO1, NUP153, PIGR, B3GNT2, PTCH1, CNTNAP1, CARD14, ANK3, ENG, PIK3C2G, SLC27A5, PLCB4, DTNB, STEAP3, FOXO3, ANK2, PBX2, PIK3R5, DOCK8, CASP8, CYP19A1, SLC4A2, DDX39B, GTF3C1, MET, ALCAM, ACP6, AKT2, DAPP1, RNF10, ARPC2, ADAP1, CYP2J2, CDYL, PPP2CB, SORBS3, CKAP4, TRAF2, HIVEP3, RTN4, KCNH2, KIF1B, NAV2, CD40, NOL3, SFTPD, EPHB3, AMPH, PAXIP1, ACP1, ESRRG, ETNK1, SLC22A11, HTR1B, TLN1, RUNX2, YBX1, MAD2L1, CD58, PDCD6, IFI16, PEA15, PHGDH, HTR6, ORC5, GSPT1, SORBS2, ARHGAP27, GNA11, ABCC2, ZFAND3, MXI1, HLCS, ALDH1A2, NTRK3, CSF1, TSC22D4, CNDP2, HK2, LDHB, CD53, HLA-B, SPINT1, IL18RAP, PAPPA2, TSGA10, VAV3, PSMD9, CLTA, TPX2, SEMA6A, FLNB, DDX5, LDHAL6A, DGUOK, ANK1, ENO2, IKZF3, ABAT, ABL2, CNKSR3, ASAP3, AVEN, ZNF20, FLT1, NCK2, A4GALT, ALDH1A3, SPTBN2, UBE2O, RDX, IGSF21, INSR, IRS2, TPM1, ZNF263, CABLES1, CDKN2C, LY9, NT5M, FPR2, ECE1, EVPL, SGPL1, SRGAP1, EPS15, PSMB8, CUL4A, SDCBP2, DRD5, PYCR1, BNIP3, TNFSF8, CHFR, CCL5, RAB11FIP4, SPHK2, HSF1, AP2A2, FKBP1A, PLD1, HOXB2, CYP4A11, SH3BP2, ZNF473, ATP6V1G1, ROBO2, SND1, PRPSAP1, CALCOCO2, NOTCH4, HOXB7, KDR, CLTC, MTHFD1, CUBN, WIPI1, RIPK2, RORA, MMP11, CES2, CDS1, RAB25, PSTPIP1, ADRB1, RRM2, IL18R1, CKB, STAP2, HLA-E, PDXK, CADM1, THRA, GRHL2, CXCL5, INPP4A, CDH4, RAB37, NTRK1, UBASH3B, RBL2, OXSM, MTHFS, ARHGAP1, AP2B1, ADAMTS4, CYFIP2, IGF2, EPB41L1, SLC12A9, DNMT3B, SYT3, PPP1R13B, STXBP2, CCS, DLGAP4, UBP1, MAP4K4, PLEC, ALPL, LAT2, PRTN3, LILRB1, ENTPD3, ALDH2, DPYSL5, IMPDH1, EPHX2, SCNN1G, PITPNA, SRC, NFIB, MPZL1, TFAP2A, ATP2A3, KLK10, GRM3, MGST1, S100A2, IMP3, FCHO1, PARD3, JMJD7-PLA2G4B, TAOK2, CD28, PACSIN2, TGIF1, ABCA1, IL10, MYOZ3, PTGER1, NUP214, GNA14, CD5, CDKN1B, PDE4C, OXCT1, NGF, TRAP1, ZFHX3, KCNQ1, TNFSF13, PDGFRA, HMGA2, HNF1A, TICAM1, ASIP, NFAT5, SETD7, AGR2, MMP16, PTPN23, TJP2, CBX1, HLA-DMB, HSD17B4, HSD17B8, ATP6V1B1, RIN1, CBLN4, PDE8B, TNFAIP3, LCP1, TNFRSF8, HSP90AA1, CCND1, REM1, CADPS, ZNHIT1, ESR2, ADAMTS1, SV2B, PTPRE, RASGRF1, AVPR1B, XPA, HEY1, PDGFRB, OS9, ZBTB16, GRB14, S100A6, NECAB2, INSC, AACS, AGK, CD2, PDLIM4, CXCL10, STX1A, ANKRD11, NUP62, PLCB2, FAM107A, CDA, PDE7B, PDK1, LAX1, KCNJ16, PLAT, WNT7B, BMP7, MAP1B, IL7R, SIGIRR, C2, TNNC1, DAG1, TNFAIP6, NCF4, AURKA, BLVRA, ITPK1, CPB2, ITGA5, PPP2R3A, SMURF1, LTC4S, DNASE1, CFH, ERBB4, PGS1, MYO6, BBC3, POP1, ABCC9, IGFBP2, MCM7, RAC2, SPTBN1, RIMS1, PIP5KL1, POLR2F, PKD1, MYD88, ALK, SHMT2, CXCR6, S100A8, NR6A1, TNK2, ALOX5AP, LGALS3, SELPLG, SYK, SLIT2, CGN, EIF3H, CHRM3, SLC8A3, SH3GL1, NOTCH1, DOCK1, HMOX2, FBXO2, PYGB, RRAD, GPM6A, HMGA1, EPHB2, ADRA1B, EPAS1, SATB1, HOOK2, ACOX1, SGMS1, BRF2, OSBP, MCM3, SERPINB9, UBD, LTBR, PLCG2, UBA7, CYP51A1, MADD, PAM, KCNA3, ZAP70, MORF4L1, SOD3, COMMD7, HCK, MYL6, GSTO2, KITLG, PYGO1, MATN2, CYTH1, ITGAX, NCR3, HOMER2, KLF7, GRB10, EFTUD2, CD80, KCNB1, CDH5, CNKSR1, CPT1B, TTK, GRIK2, C5AR1, ITGAL, NFATC1, DPYSL4, UPB1, HSPA2, SHB, SCNN1B, CD63, STK3, CA4, ATP1A1, ICMT, TAF12, VPS25, ACAP1, HOXA5, NID1, KIAA0930, ACSL6, PPOX, AGL, MAX, GYS1, HK1, TUBB, PTHLH, ACSL1
Column: Table5.XLSX-KIRC-Gene_Symbol
Caption: Click here for additional data file

Paper: PMC8770539 (part 2 of 4)
